Paper: PMC12820146
Gene lists read by software from the paper's tables and supplementary files (Rummagene). Names were converted to human gene symbols, whatever the organism studied; row order is not kept.

Column: 41467_2025_67344_MOESM4_ESM.xlsx-Fig_8H-J-Unnamed_0
Genes (8): LDHA, CD8A, CD69, LYPD6B, MTOR, IL2, PIK3IP1, HK2
